Source: Rummagene, which extracts columns of genes from supplementary tables. Genes are given as human symbols even where the study used another organism, and not in the table's order.

Genes (13): IFI44L, HELZ2, IRF7, LY6E, MX1, IRF9, PARP11, DDX60, PARP9, ILDR2, RSAD2, FBRS, IFI44
Column: v319.xml-Table_2-Gene

Paper: PMC10529132
